Paper: PMC9589005
Source: Rummagene, which extracts columns of genes from supplementary tables. Genes are given as human symbols even where the study used another organism, and not in the table's order.

Column: mmc2.xlsx-DP_DN_0-Supplementary_table_2_Differentially_expressed_genes_in_double-positive_compared_to_double-negative_cells_Related_to_Figure_7
Caption: 179 significantly upregulated and 62 genes significantly downregulated in double-positive compared with double-negative cells (**Table S2**)  Table S2. DEGs in double-positive compared with double-negative cells, related to Figure 7
Genes (8): FOSB, KLRB1, TNFRSF4, MAF, TIGIT, FOS, RNF19A, DUSP1

Column: mmc2.xlsx-DP_DN_1-Unnamed_0
Genes (19): KLRB1, FOSB, TBC1D4, RALA, GIMAP7, GLRX, LIMS1, IKZF3, CCL20, MT1E, RGCC, FOS, RNF19A, EZR, ITGB1, RPS26, CD2, LGALS3, MAF

Column: mmc2.xlsx-DP_DN_2-Unnamed_0
Genes (11): GPR183, KLRB1, RASGRP1, ARL6IP5, MAF, ZFP36, ATP1B3, CREM, GLUL, TXNIP, HSPH1

Column: mmc2.xlsx-DP_DN_3-Unnamed_0
Genes (29): VIM, HSPA1A, IKZF3, CACYBP, HSPE1, STAM, PDCD1, MAF, RGS10, RGS1, WDR74, LGALS3, KLRB1, DUSP4, IL32, HSPH1, RGS2, RORA, LTB, CCL20, CTLA4, FOS, DUSP2, SCML1, TIGIT, RNF19A, ATP1B3, CD55, DUSP16

Column: mmc2.xlsx-DP_DN_4-Unnamed_0
Genes (22): RGS1, TIGIT, KLRB1, RPS26, LMNA, TXNIP, CCL20, CD2, ATP1B3, TBC1D4, CCL5, JUN, DUSP1, MSN, PHF1, SRGN, MAF, IFITM2, FOS, FOSB, LGALS3, MT1E

Column: mmc2.xlsx-DP_DN_5-Unnamed_0
Genes (15): RPS26, RGS1, ZNF331, TIGIT, GK, MAF, WDR74, FOS, CREM, GPR183, CXCR4, KLRB1, TBC1D4, GLUL, RNF19A

Column: mmc2.xlsx-DP_DN_6-Unnamed_0
Genes (16): HLA-DQA1, ARID5B, PDCD1, GZMB, SAMSN1, FOS, ICOS, TBC1D4, JUN, MAF, CD7, MT-ND4, KLRB1, RPL27A, KLRD1, RGS1

Column: mmc2.xlsx-DP_DN_7-Unnamed_0
Genes (24): S100A11, MAF, CCR7, DDX3X, DUSP4, HSPE1, GPR183, HSP90AA1, TBC1D4, RPS6KA3, UBC, GLS, ANTXR2, CCL4, GATA3, KLRB1, LEF1, GLRX, S100A4, SRGN, CD2, DUSP16, RBPJ, TNFRSF18

Column: mmc2.xlsx-DP_DN_8-Unnamed_0
Genes (13): CCL4, FOS, PDCD1, LCP1, CTLA4, EZR, ZEB2, KLRB1, PABPC1, ARRDC3, MAF, CD55, CTSC

Column: mmc2.xlsx-DP_DN_9-Unnamed_0
Genes (26): PBXIP1, GPR183, HSPE1, CD2, HSP90AA1, FABP5, KLRG1, GK, CCL20, FOS, RPS26, DYNLL1, KLRB1, TBC1D4, DUSP16, LGALS3, JUN, DUSP1, FOSB, TIGIT, NMB, ITGB1, GLRX, MAF, SRGN, MT-ND4

Column: mmc2.xlsx-DP_DN_11-Unnamed_0
Genes (20): STK17B, IFNAR2, ZC2HC1A, FTH1, PABPC1, EZR, MAF, TIGIT, KLRB1, PBXIP1, ITGA4, NDUFA6, LMO4, RPL17, RPS17, S100A11, ARL6IP5, FOS, FOSB, KLF2

Column: mmc2.xlsx-DP_DN_12-Unnamed_0
Genes (15): CLEC2B, GZMK, GNLY, CCR7, RPL27A, PDCD1, AUTS2, TAGAP, CD69, APOBEC3G, TNFAIP8, CCL4, GNG2, IFNG, FOS
